Paper: PMC5904983
Source: Rummagene, which extracts columns of genes from supplementary tables. Genes are given as human symbols even where the study used another organism, and not in the table's order.

Column: 13148_2018_490_MOESM13_ESM.xlsx-Sheet1-Unnamed_4
Caption: genes (Table 4). The repression genes were mainly involved in metabolic pathways (Additional file **13**)  Table S11. Pathway enrichment analysis of the overlapping genes. Pathway enrichment analysis for the 14 overlapping genes. (XLSX 13 kb)
Genes (5): CRB3 MOGAT1 FADS1 PPP1R1B PCYT2

Column: 13148_2018_490_MOESM14_ESM.xlsx-Sheet1-Unnamed_4
Caption: previously generated mRNA expression data [4]. DNA methylation of 16 CpG sites, corresponding to **14**  Table S12. GO molecular function analysis of the overlapping genes. GO molecular function analyses for the 14 overlapping genes. (XLSX 13 kb)
Genes (9): ACP7 UCN FADS1 PPP1R1B CRB3 INSL3 AGBL4 PCYT2 MOGAT1

Column: 13148_2018_490_MOESM11_ESM.xlsx-Sheet1-Supplementary_Table_9_Selected_genes_with_multiple_hypermethylated_CpG_sites_in_PPAT_with_obesity_overweight
Caption: an adjusted P value < 0.25 (Additional file 1: Figure S1 and Additional file **11**)  Table S9. Selected genes with multiple hypermethylated CpG sites in PPAT with obese/overweight. The table shows the 38 selected genes which have multiple hypermethylated CpG sites. (XLSX 24 kb)
Genes (34): TAPBP SACK1B WNT2 ADGRL4 PENK ZNF300 IGFBP4 CRB3 AIRE ANKRD30B SOX1 SSTR4 LYPD5 SEC31B COL4A1 ZNF710 MOGAT3 DIO3 SLC17A9 ST8SIA3 RTKN PDZRN3 VENTX MICAL1 CPT1B CPT1C POU3F1 DBX1 GALNT17 CFAP45 SLC44A2 RUNX3 PLEC DLEU7

Column: 13148_2018_490_MOESM2_ESM.xlsx-Sheet1-Unnamed_2
Caption: and filtering, the Infinium array generated methylation data for 438,458 CpG sites, from which 55**2**  Table S1. Differentially methylated CpG sites in PPAT between obese/overweight PCa patients and normal weight controls. The table shows 5526 DMCs in PPAT between obese/overweight PCa patients and normal weight patients, which were identified by using the “Limma” method. (XLSX 663 kb)
Genes (1756): NUMBL RIPPLY3 CREB3L1 RIOK3 TM6SF2 DENND2B ATP8A2 RCN3 CLYBL GPR135 PSKH2 NEK4 ARSG MDGA2 TMEM74B BIK HGSNAT DDAH1 KLB M1AP ZDHHC18 SFN DENND1C CARMIL2 ADARB2 IQSEC1 IRF8 PI4KB TMPRSS13 HOXB1 BTBD17 RPRM E2F8 CFH MEFV MFAP3L TNRC18 PHAX CDK2AP1 TLN2 CDC42EP4 CLASRP NDST1 BLTP3A AOPEP STK11IP SCIN TMPRSS6 TTLL8 NTMT2 ENTHD1 TRAP1 SYT7 COL20A1 ADAM32 MTNR1B NAXE GMDS LRP1 ARHGEF6 RBP7 KRT222 LRPAP1 BCL6B TMEM65 TFAP2B CLDN6 RETREG1 GEMIN6 CREB3L2 COBL NEDD4 FAM53B TBX4 BCL9L TMEM45A CARD11 DSCAM TRPM4 TRIL CYP4F22 MAGEE1 EMP1 PLCD3 PLD5 ZNF827 OR14J1 DNAH10 GNG7 RSPH9 SFRP5 POU4F1 BTN3A2 LAG3 ANKRD52 SCD SYNPO2 IGLON5 TSPYL2 TOM1L1 ZNF410 IRAK2 CSRNP1 HSPB1 ICAM3 PSMD7 FOXG1 EPB41L5 PRDM6 PHKG1 SETD1B HOXA2 CHMP4B HNF1A GRXCR1 SLIT1 COG7 KLF11 SENP5 REEP4 ABCA8 RPL11 EFCAB14 FGD6 DRAM1 NT5DC1 SLITRK4 KLHL38 PRKG2 AHRR CACNB3 PTPN1 SPATA6L UTP11 ASPM ADGRA1 MIOX GDPD5 UCP2 GFPT2 GLTP DZIP1L KCNE5 ZNF513 PER2 SACK1B AGO1 EGR3 KLHDC2 FARP1 WDR88 ZFYVE1 TTYH3 ZNF433 NIBAN1 MEGF11 ATXN7L1 NFIL3 ADGRB1 PHC1 USP28 INPP5E UGCG RNF220 KDM4B FGF12 TNIP1 POPDC3 SELENOK SAMD4B CFAP161 ESYT1 EFCAB12 RSPO3 SKOR1 SGCG CAMK1 NRSN1 TMEM196 OR1E2 LRP5 ID3 KANK2 KCTD12 IKBKB TMED1 GRAMD2A DPM2 PLXNA4 TNNI3 NAA30 TBC1D23 SLC17A4 FBXL16 ANO9 DGKI MFAP4 SFT2D3 KIF3C TNS3 MICU1 MCU PROZ CAPZB BST1 PRKCG NACC2 RPL30 REXO1 CMYA5 DNAH1 SHANK3 DUSP1 DAO ADSS2 VWA5B1 AGBL4 DHRS3 CRLF1 LMTK3 MYO15A STOX2 SRY PTDSS1 KLHL11 SEL1L SDK1 LRRN4 PGM3 CA8 HINT2 CCN1 TSHZ3 NPEPPS ECE1 DAB2IP PCDH12 JAM2 TNR SNED1 VGLL4 LRRK2 COL26A1 MDFI HADH CFAP73 FSTL3 ARMCX1 FER1L5 ZBTB9 CFTR TMEM132C CUL9 ADAP1 FRZB ZNF34 MAP4K3 LDLRAD3 KLRG2 BEST2 MARCKS RASL10B PDGFRB SLC12A5 RASAL3 RTL6 NHSL3 LRRC8E BNC2 SNCAIP PPP1R2B RXFP4 TMEM47 HDAC4 BCAT1 GALM GALNT17 ZNF616 FLOT1 A4GALT ITGB7 RRP36 ACKR3 ZNF284 ELK3 PHTF1 GJB5 VANGL2 CDADC1 KCNA2 LONP1 ETS1 ADAMTS9 SULT4A1 LMX1A ARHGEF19 CCSER1 SLFN13 SLC43A2 FGF4 TRIM27 SMYD2 PRPF18 BRAP ANKRD24 H2AC16 NYNRIN LRRC46 SPTSSB DEF6 ERICH6B LY6D ZNF560 NXN MAST1 DDN NMNAT3 CUZD1 DOT1L FAM110D DYNC1LI2 SYT9 NISCH ACSS1 MTOR CACNA2D1 NCAPH SGIP1 GNG12 GALNT5 LYPD5 MUCL3 VWF MYL10 SECTM1 KDF1 PYGO1 MYF5 PURA SKI BECN1 CLDN11 C6orf62 PALM3 EZH1 MICOS10 MKLN1 CELSR3 OSBPL7 AGPAT4 ERP27 LRFN1 AGAP3 TACC1 SCMH1 SPSB1 INHBC TBC1D16 CYSTM1 SLFN12 GALNT14 CYP17A1 TNFRSF13B PPP1R3F ADAM23 NOS1 INTS10 RPS6KA2 FCRLB GHR DBX1 PGA3 LPP ISL1 KPTN RXRB SLC51A DLGAP4 BAIAP2L2 HUS1 PLA2G5 ZMYND10 FMNL1 BEST4 KCNN4 MROH6 BAHCC1 ARHGAP18 TAF4 AKAP10 FSTL4 ZNF581 CRH HS3ST3A1 CAPN5 NR0B1 ADAMTS15 HSPA4L UBE2E3 CTTNBP2 UBE2B LRBA FAM174B DYNC2I2 HSD17B14 FADS1 ZNF454 GLI2 SUSD4 ARHGEF12 GNA12 ROPN1L NPDC1 BTBD19 LY6G6F MAPK15 OR6S1 ZNF487 PDXK UCN LIF PON3 TRIM44 ZSWIM4 SPATA24 PTPN21 KIF21B PRDM13 NKX2-2 GAREM1 LYPD4 HOXA5 HBZ LRRC1 XXYLT1 GDF10 ANKRD45 CDH8 MACROH2A2 SLC27A3 INSL3 SLC18A2 GPANK1 TBC1D10B SMDT1 TINCR STARD7 STK25 ELMOD2 RAB11FIP4 TMEM120A HTRA3 NXPH2 TTC7B MNS1 REDIC1 CRAMP1 NPHS2 FGF6 TMEM187 AOC3 SETBP1 RHBDL2 DAPK3 QRFPR TMEM220 TMEM52 ARPC1B PCGF2 FOXN1 ZBTB12 ACSL1 NCCRP1 PIP5K1C CNOT6 BORCS5 SVIL EPHB6 CLDN15 PGBD1 PPM1H RNF144B HAPLN4 WFIKKN1 SCUBE1 PLCD4 RADIL KIF26A PTPN11 PRPF8 ITGB3 EPHX1 DAB1 GBP3 SSTR2 ODAD4 COL5A1 ZC3H3 WNT4 CHN2 HSD17B12 SORBS2 PPP2R1B NOL4 DENND1A ZNF777 GPD1L DAB2 MUC5B ADAMTS12 DARS2 AVIL TRHDE IZUMO1R CEP68 WSB2 ABCA3 HHIP ONECUT1 RNF157 SLC38A7 PDE4DIP PRRT3 DNER HMSD SOX13 HEPHL1 OR10C1 CDC42BPB ACER2 MMP2 SRRM3 HELT STIM1 LPIN1 APOLD1 RBM4 SPTBN4 PCSK1 HLA-E OPA3 KRT32 DLEU7 PCSK4 DPYSL5 SNX29 ZBTB7B ABCF3 SH2D6 MLNR CLSTN2 SERTAD2 AFF1 OR2H2 ZNF740 C20orf202 ITPKB SLC43A1 SLC44A4 HDC METRNL NDUFA3 CNPY3 RPS6KA1 SEC31B ACBD3 ADD3 ZNF512B ERF LSP1 MRPL30 QTGAL TMEM109 ZNF575 ARID5B TTC33 LZTS2 VENTX HERC3 FEZF2 ZNF862 PATL1 HPD PLOD1 ZNF710 TMEM184A PRLHR DLL1 SH3PXD2A FAM171A1 CCDC71 PTPRCAP ABTB2 TUBGCP3 NUMA1 RBBP7 IGFBPL1 PPP1CC PTTG1IP GABARAP FADS2 GSS EGR1 RYBP PEAR1 ZNF445 PROCR RASGEF1A TANGO6 EIF4G3 RIPOR1 SSTR1 FBXO42 ZNF184 ARHGEF26 BICRA ZNF367 PRKAR2B NEDD9 VTI1B FRMD8 PCDHB4 FRMD4A CTHRC1 CFAP299 RORA APMAP PHF2 ZNF541 YLPM1 SLC38A9 SOBP PRKAG2 FMN2 PYY GNMT JARID2 EPS15L1 GPR153 GAS2L3 ZBTB7A SLC67A2 SLC7A10 MC4R PTPRZ1 TBKBP1 FIGN PRXL2C ZNF593 AQP1 SPTA1 RRAGC ZNF532 TENM2 H3C6 ZNF598 SUSD5 KBTBD7 POU3F1 RGSL1 RIPK4 TMEM115 FAM78B UNC5A COL9A3 LIMD1 NR5A1 OPCML JOSD1 SSTR4 DIS3L2 HLA-DRB5 ZCCHC3 PANK3 CAMTA1 TGIF2 DDIT4 VSTM2A CPNE8 DPP9 PTPRE CPNE9 RBMX2 PSKH1 NINJ2 SLC16A2 RIN3 ROBO2 TVP23A IL17REL TCEA3 GXYLT2 PRUNE2 SLAMF1 SLC60A1 MMP15 HAS1 LGI1 KLHL31 MMP11 PCYT2 SDC2 CDH4 CRIM1 CX3CL1 STMN2 CACNA2D4 GALNT9 SLC6A18 LIG1 MSTO1 PTH2R TUBGCP2 SERPINH1 SRF POLR2D MAML3 TBX18 AOX1 PTOV1 FAM184B RIF1 SCRT2 STRAP RPL22 ASPSCR1 CCNH ITGA7 EXOC3L1 ZNF831 RHOD CNTNAP5 MED26 RIN2 PCDH17 ARHGAP15 YWHAQ PITPNM2 EFEMP2 SRRM4 SLC52A3 UNC5B SOX14 DLK1 DCTN6 THAP9 TMEM26 CLMN GSR CDH1 ZNF354C TOMM34 DCP2 TNS1 ZNF215 PRND NAV2 PEBP1 PTDSS2 ZBTB47 TP73 MAPK8IP2 CBFA2T3 CDH22 PIM3 AR SPRED2 COL1A2 ST8SIA3 PPARGC1A ADRB1 MSGN1 GALNTL6 ZNF275 ANKRD28 CHD9 GULP1 SP4 TLCD3A WNT3 HOXA4 TPX2 ARHGEF17 ARID3A COL22A1 NSUN7 UBE2Z RBMS2 SEMA3G PRSS8 NR2E1 ARRDC4 SEMA4B GPR19 PMM2 EMP2 SDK2 B4GALNT3 PSMB7 TELO2 WDR36 DLC1 MYRIP LRATD1 TMEM119 PSMB10 SSU72 GPR61 DIP2C ABHD6 GSTA4 PABPC4L TBL1XR1 NGB RTKN2 PGF PRTN3 RBFOX3 SORCS2 EBF1 MTMR12 UTF1 RAB3B ANK1 TAF9B MT2A CLIC6 HTR6 ZNF660 RGS7BP F2RL1 H2AC21 PACSIN1 MEIG1 MOGAT1 TTC22 CDH6 NCLN COL4A1 USP43 PLXNA1 PIEZO2 TBC1D10C CXCR5 ZNF300 KLHL26 DNAAF3 IGFBP4 GRM8 EVC FABP6 UNC13C DCAF12L1 ZNF668 RAX2 NYAP1 RRP1 XKR8 CRACDL RB1 PRKD1 PRSS36 ANKRD11 ZKSCAN4 CDH3 LGALS3BP PHF3 DAAM1 NRK HLA-DMA ARFGAP2 EVI5 UBR4 FDFT1 EPHA2 TNFAIP3 EVA1A ADGRL4 MYO15B FBN2 SREBF2 MFHAS1 STPG3 MRTFB NOCT CD9 HOXD4 WNT10A FBXO39 RBM20 SNX33 FTO ZNF395 HLA-DQB2 CRCT1 PANK4 TESK1 FAM178B MTSS1 AP2A2 RAD52 TFF1 RPL10L ZIC5 SIX5 ZNF718 ADCY8 ATAD5 MXRA8 CCND2 GOT2 OLIG2 ADAMTS3 ECHDC2 APCDD1L B4GALNT4 MAFK ZNF264 PGLYRP2 CDC6 EBF2 HOXC13 ZFP36L1 TCEAL2 ESRP2 SNPH GHRH VAV3 PXDN MSX2 GAS2L2 CDPF1 F10 HSPB8 CYTH3 SLC32A1 SPATA2L DIO3 ANKRD39 ZBTB38 MMP17 TGFBR3 GPR101 CDAN1 RAX BCAS2 POF1B PLEKHF1 NRN1L AGK RPS27L ADGB TDP2 UGT3A1 BIN2 SCAF8 JAKMIP3 ROS1 TMEM248 SUCLG1 HS3ST4 PHETA2 SNX8 CPE SPON1 SLC20A2 DTX4 CD6 CXXC5 NR2F1 DNAJA1 ZIC1 MYT1L RESP18 C2orf68 MASP1 LMNTD1 POU4F3 SRPK2 FAM135B CAMK2N1 LINGO3 SLC8A1 PRMT2IP GPR132 SCN2B SPR REM2 CRTC2 MCCD1 HBP1 ENOX1 ZFPM1 BTC ABHD8 EXOSC2 CDC42EP2 XKR6 TMEM88 EMX1 LEFTY2 CD300LB RPN1 MAGI2 CNTNAP1 DGCR6L SLC35D1 PDK4 SAMD14 NDUFB7 DBX2 PTK6 TFAP4 LOC728743 ZNF396 PBXIP1 HMX2 UCP1 GAK DAW1 A1BG KIF22 FKBP9 PAX5 STAT5A DOCK10 PELP1 PDS5B SLC16A4 DDAH2 ANKRD30B CEND1 EN2 ZNF516 RASL11B MYH7 RARA PABPN1L ZNF491 MIMS2 P2RY1 KCTD10 KATNIP SLIT2 VIPR2 SEMA4A ELMO1 ITGAE LGALS2 FBN1 APC IFI27L2 UST TEAD3 ST3GAL2 NEURL1B ERRFI1 C1QTNF2 MEIS2 ERI1 MYDGF TRAIP RGS20 CCDC33 HIP1R ZNF514 PLCH2 HUNK WWP1 CACNA1B MIGA2 PELI2 VWA3A IKZF1 LOXL1 TAMALIN THAP3 PES1 ROCK2 OSM SLC22A8 ITGA1 CASQ1 GLT1D1 DCC TMEM9B DCDC2 TXLNA EHD4 CASTOR1 ADAM19 TSPAN11 GLB1L3 WNT9B NBEA NFAM1 LIPE CYP27C1 QDPR PIANP RBM3 SEMA4F TRAF3IP3 DUSP22 BOK WNT6 IQGAP1 ARHGAP10 CFAP20DC PTS ZBTB8B NPBWR2 EYS TTLL9 STK38L HDGFL3 ANKRD49 AMER1 ITGA2B CYP4X1 PDE4A NAALADL1 TMEM43 GBX2 CCN2 PARD3 CROCC TCF7L1 CPD ADGRA2 HPCAL4 PLXNA2 GBX1 GRID1 SS18L2 AGRN SLC60A2 NANOS2 ZNF420 LGALSL MUSTN1 NAV1 DPYSL2 COL28A1 TREML2 MAN1C1 PDE7B RUNX1 APOBR GLP2R SLC6A7 CDC42EP5 AMOTL2 ERC2 EHD1 CMAS SPATA18 PRG3 FAXC TLX2 SUMO3 ADIPOR2 MINDY4 ALDH1L1 ANO2 KCNN2 MAP3K12 RUNX3 ADCY5 SLC19A2 LAMB2 GRIN3B HOXA9 PRMT8 ZDHHC1 SALL4 DGKK HLA-DMB DUSP5 TUBB2B CFAP46 ZCCHC24 CARS2 ZNF322 PDZK1 HAPLN1 USP45 STX18 COXFA4L2 FHOD1 SSC5D POU2AF2 IL22RA1 CD302 USH1G SAMD9 PDZRN3 PLXNC1 UAP1 CHST6 ADIG CTSZ CDRT4 INSM1 FILIP1 CRTAC1 U2SURP PCDH7 SLC15A1 TIGD3 EIF3G THAP12 TMEM121 CIT DAPK2 HRCT1 MVB12A MPP7 KIFC2 CHRD IFIT1 NTN1 ADRA2A IL27 MEGF6 COX6A2 GPD1 MEF2D SUFU C16orf54 ZNF843 HSPA12B DOCK4 SCAMP5 HCFC2 CATSPERB EFNB3 ARHGEF10 APBB1IP IFITM5 GRPEL2 ODAD2 MXD1 PDZRN4 PKNOX1 RALBP1 IFT140 TAOK3 INPP5A IZUMO1 KIF26B GRK7 PODN VOPP1 SNTG2 TMEM61 LRFN3 TNXB ZC3H12C VIL1 EFNA2 DMGDH ESYT2 LTN1 TRIOBP BRINP2 SSTR3 UTP25 ZIC3 IRX3 COMMD1 C8orf58 LHFPL2 TMEM123 PHF23 MATN3 NRN1 KCNV1 POPDC1 CSRNP2 ZNF677 STIMATE TTPA UNC79 ALOX5 FAM171B SBNO2 CDK15 SRGAP1 TSKU CHRNA10 CFAP221 TIMP2 MFSD2B ADHFE1 ASPDH FBXO40 CILP2 OVOL2 PTF1A PTPN23 SRP19 CCDC88B DNAJC6 WDR82 KHDRBS2 WDR59 GRK5 URAD C20orf96 TUB PPIB SEMA3F VAC14 ARL4C CCND1 PTH1R SPX TBX10 TLR5 ILDR2 MYOM2 USP53 SUSD6 MAOB SLC6A13 MPZL3 GPR39 EPOR FIGLA ZSCAN9 ACAP2 VXN ARHGAP22 EFCAB8 SLC7A14 DIS3L HELB DYNLRB1 IGSF22 SCUBE3 COX7A1 BOLA1 FBXL15 OTUD7B KPNA5 MEGF8 CACNA1E CRABP1 FGD1 AVEN PACC1 AP3B1 OXCT1 ITGA11 PRICKLE2 SOD3 SYTL1 CDH23 WDFY4 MCM2 RPL37 KIF13B DAAM2 ZNF844 ATR ZNF578 DCP1B GSC2 CERS6 PCP4L1 SLC9D1 NHSL1 BARHL2 CCL27 TBCD NUP43 UBALD1 PLCD1 C2CD5 SHD ATP4B PGRMC1 KCNK9 TRIM26 TROAP CDC5L AQP11 FAM81A GALNT18 NR2C2 AIRE GALR2 ARHGAP45 GNAT2 ZNF75A SYDE1 RNF112 RBM33 BIRC2 WDR86 PAX1 OTOP3 PRKCE TRIP10 MEX3A ALDH1A3 DNALI1 GPR25 KIAA1614 EFNB2 PLCB2 CNTN4 WFDC1 ATP4A ZNF853 ABI3BP TEKTL1 GRK2 ACER3 SCML4 PPP1R7 DACT3 CYP2R1 LMX1B GADL1 GOLT1A DCAF7 CD300A GAS7 SLX9 ACP7 ACTA1 PRKCH OLFML2B C11orf52 PTCRA RELB GPR83 TSLIG3A NCAN NHEJ1 HTR5A YPEL2 TUBB ZNF774 DUSP16 PSTPIP2 ACAD11 CTU1 SPTBN1 UGT2B4 VTI1A KIF12 OR10J1 SMNDC1 KCNAB3 AQP6 MATCAP2 IDO2 ADGRD1 IL17RD GPR137B TMEM150C EXD3 SCRT1 CHI3L1 CCDC17 CAMSAP1 PEBP4 XAGE5 RIPK3 SRSF3 STK32C DBP CENPV PIP4K2A EMSY SDC4 MARK1 FAM219A BDH1 PRTFDC1 KIF5C FAM169A ARHGAP29 PXT1 ALDH3A1 KRCC1 AHDC1 NPTX2 FARS2 FZD2 FOXK1 LAPTM5 OR6B1 ADORA2A KLHDC8B PPP1R3G ARHGEF10L ATOH8 DUXA SYNDIG1 MOGAT3 POU3F3 P2RX1 ZNRF2 GATA4 ANKRD33B CUL2 MOS SEMA6C GABRR2 GRPEL1 BCL2L2 PPIL1 YWHAG COPS3 SELENOW EXT1 CHST3 WDR97 TOX NALF1 DNAH11 FEZ1 MMRN2 PADI3 HS3ST3B1 ENTPD3 MAP3K11 FBLIM1 TSPYL5 FOSL2 FLRT2 LRRC42 LHX1 NKX2-6 PIK3C2A TMEM186 SGMS1 ROBO3 SLC17A9 MCRIP2 FBLN5 MYO10 FREM2 SPEG BARX1 NKAIN3 FBRSL1 PHLDA3 ZDBF2 DYNC1I2 KIFC1 SBSPON CSE1L MAP1LC3B2 SMAD3 RPS15 VRTN SLC35F1 ACAT2 SOX10 LRRFIP1 C11orf87 ELANE CHPF2 OTUB2 C14orf132 MARK4 PHACTR1 SFXN5 IFI44L LOXL2 LRRN4CL TMEM216 EMB NPHS1 KRT71 TSBP1 SLC12A8 HOXB3 RNASEH1 CLMP MEX3D CLDN9 KLHL40 PLCXD3 CPNE2 KCNB1 MALL EXPH5 ZNF185 ARL15 DLX5 PDX1 NPLOC4 TP53AIP1 IGSF9B NEU1 ALX3 WFDC12 CNKSR3 RAF1 EGLN3 GALR1 HCN1 SYNGAP1 MLEC FAM110C PXK HOXB2 POP7 ARHGAP23 PPM1F WNT2B CNTNAP2 B3GNT3 NID1 MARCKSL1 SPOCD1 DDIT4L ABHD10 CAP2 RGL1 TRIM67 SH2D4A LRP6 FNTB CLEC3B DPAGT1 FOXS1 EEF2 SNRPE LARP1 CCDC28B COL23A1 PUS7 CTSO CLDN7 IPO11 TRIM61 PTGER2 TSPAN18 SAYSD1 AK1 LEP NEURL3 CBS TLX3 MAN2B1 USP3 LY6G5C KRTAP5-8 CPEB1 NTAN1 FZD10 ZNF609 KCND1 PAF1 BNC1 ATP6V1C1 PIEZO1 POR NFIX NUB1 ASPNAT AKAP1 ABCB6 ID4 LLGL1 GPR37L1 CABCOCO1 JADE2 NHLH1 MCTP1 FUT9 DSCAML1 LUZP2 ARHGEF28 NKAIN2 CAVIN3 UBXN2A DIXDC1 HOXC9 CFAP45 OSBPL10 NEUROG1 ARF5 YPEL4 LMF1 DPF3 EPHA10 CDC42EP1 TMEM190 RUMY1 CBX7 IL12RB2 SBF2 GNPNAT1 LOX HOXA7 C1QB KCNJ6 NALCN ADGRB2 PIH1D1 GRIN2C DNAAF11 FAM234B PAFAH1B1 DNAH9 CP HSPG2 NTF3 TUBG2 SOX1 CTSK SEC61A1 CDK16 TBC1D4 OSBPL6 CHRNA4 SOX15 LHX8 PPP1R14A ERI3 IGFBP2 TRPV3 NOP53 CFAP300 CLU SLC25A2 HOXA11 PLA1A ROBO4 ARHGAP44 NR2F6 NINL CDH5 HDHD3 ANO8 JCAD CEACAM6 BFSP1 UCMA SASH1 ERICH1 KLHL29 MC3R IGFBP7 FBLL1 FGF20 RIPK2 PLEKHG5

Column: 13148_2018_490_MOESM6_ESM.xlsx-Sheet1-Unnamed_2
Caption: DMCs, we further filtered 483 DMCs (distributed within 413 genes) from a total of 552**6**  Table S4. Differentially methylated CpG sites located at both gene promoters and CpG islands. This table shows the 483 DMCs which locate at both gene promoters and CpG islands. (XLSX 76 kb)
Genes (390): VARS2 NR2F2 ACP7 SLCO5A1 OIP5 CCDC59 CPT1C FADS1 PURA SCUBE1 ZBTB48 EMX1 THAP9 CFAP45 LOXL1 EMSY SRSF3 CNNM2 RNF128 DBX2 SLIT2 MRPS6 TLX3 INSL3 NRSN1 ZIC4 ZIC3 MICAL1 RGS7BP SEPTIN8 HDHD3 EIF4H FBN1 EPHA5 ISL1 PAX1 HOXA7 ZSCAN18 POU3F3 UTP11 USP43 NEDD4 RIF1 EDNRB SLC19A2 PRUNE2 DBNDD2 CHAC1 SOX1 TRIL SEMA6D EGR1 LYPD5 CPEB1 NDRG2 TSPAN11 LEP FOXL2NB DIO3 CDC42BPB RYBP SSTR2 KCNE5 INSC SETBP1 GNMT PROSER3 RAF1 ZDBF2 CDC42EP1 CRIM1 UTP25 ERRFI1 M1AP COL9A3 NDUFA3 CYTH3 PHF23 DNAJA3 AOX1 MARCHF1 AIRE SMAGP QRFPR SLC35G2 MDGA2 CILP2 PDZRN3 CAPZB NTF3 CCN2 SLC17A9 NFATC1 OVOL2 WNT9B HELT NACC2 PLCD1 ELP5 STARD8 CCNH BLTP3A NDUFB7 NKAIN3 PENK E2F8 PECR ZNF300 HOXA1 PTPRJ ESRP2 CLU DLEU7 GNE WNT2 MARVELD2 CDK16 NDUFS2 PTPRZ1 SSTR4 GALNTL6 RPL31 PPP1R1B C14orf132 CD164 RBM4 CLIC6 RUNX3 DDX47 CDH8 NKX2-6 RSPH6A AK8 MRPL52 FBXO44 CTU1 MAGI2 GBX2 TUBB2B C2CD5 COL25A1 FASTK GALNT17 SLC12A4 KCNH5 VENTX MCHR2 CCHCR1 MTSS1 RTKN GSC2 TMEM214 MGRN1 SLC25A2 PICALM DPP6 RPS6KA4 HPS5 GART WDR35 HPCAL4 NXPH2 RUMY1 WDR53 MEIS2 ACADM PTPN3 SPR SCUBE3 DUSP1 PLEC NEUROG1 NETO1 IGFBP4 ZNF581 ADIPOR2 PTF1A MMP16 IKZF1 OTOP3 MOGAT3 CLDN11 IFITM5 PON3 CABCOCO1 SEPTIN10 ROBO2 PCGF2 IPO11 ONECUT1 TIMM13 CBS PGBD1 TERT DUOX1 SCRT1 SDC1 MNS1 ST8SIA3 PHYHIPL ELMOD2 FBLN5 PTPN5 FBLN1 TRIM27 ANKRD30B CRAMP1 CACNB2 HGSNAT GALR1 ZNF322 ZFAND4 ADGB DYDC1 POU2AF3 RPL37 CAST DYNLRB1 PDK4 LRRK2 INTS12 METTL26 DNMT3A PAX3 AGBL4 MEMO1 TMEM52 DBX1 SLC41A3 ARFRP1 DPP9 SEC31B TRIM45 MARVELD3 SRRM4 COL4A1 EFS CASZ1 SERTAD2 IRX3 TGIF1 SEMA4B PCYT2 XRCC6 HOXB1 ARRDC4 MPDU1 SGSH TRIM26 YPEL5 TBX18 TIGD1 UCN GRID1 PFAS SUFU TMEM61 UTF1 ZNF385B ZNF234 HAS3 NRG3 CEP95 PLD5 MCTP1 APH1A KCP B3GALNT1 SNRPD2 NAA30 C4orf33 DCUN1D3 PHTF1 GRK5 LRRC8E ING3 FAM133A PIK3R3 TSLIG3A NALF1 DNAH9 KIF3C ANKRA2 GPR83 CRB3 FBXO39 WDR6 MYOCD EPS8L1 NR0B1 IHO1 CACNA1G NKX2-2 MXD1 CCNYL1 OTUD7B ICAM4 CNTN4 HAND2 SV2B ADGRL4 MRPS18B GALNT16 HOXA5 RRP36 ZNF32 AUTS2 SPATA18 DPM1 LRATD1 MME RBM24 SGMS1 LRRC24 FZD10 ADCY8 GALR2 NR2E1 INSM1 ACBD3 CIDEA SLC44A2 ARL4C SPHKAP KCNV1 SLC38A1 WDR36 KIF12 VSTM2A ZNF710 CXCL12 STK11IP MOGAT1 ZDHHC14 PEBP1 TEAD3 MAN1C1 HNRNPR UAP1 SLC18A3 ENAH GSR DACT3 AQP4 CPT1B BECN1 EPHA2 TGFB1I1 SLC12A8 ZNF568 SNAP91 TP53INP1 CIAO2B CHPF2 SRRD SOX14 ZNF414 POU3F1 TMEM74B GPS1 EGR3 MYH14 TAPBP TYMP KCNJ6 DEPDC7 MAP7D2 FOXG1 BTBD9 MYO15B ZFYVE1 STK25 PTPN13 GRM2 ZNF420 PNPLA6 LUZP2 FAM110C SACK1B HS3ST4 USP3 GULP1 PLCXD2 RIPK2 ZNF512B TRPV4 DCAF7 KPNA5 INSR MARK3

Column: 13148_2018_490_MOESM12_ESM.xlsx-Sheet1-Unnamed_4
Caption: presentation, ECM receptor interaction, and insulin resistance (adjusted P value < 0.25) (Additional file **12**)  Table S10. Pathway enrichment analysis of the selected genes with multiple hypermethylated CpG sites. Pathway enrichment analysis for the 38 selected genes which have multiple hypermethylated CpG sites. (XLSX 13 kb)
Genes (7): CPT1B AIRE SLC44A2 COL4A1 WNT2 MOGAT3 TAPBP

Column: 13148_2018_Article_490.nxml--Nearest_gene
Caption: with genes showed decreased gene expression level from our previously generated mRNA expression data [**4**]  Genes hypermethylated in promoters with significantly decreased gene expressionProbe IDUCNCCHCR1CRB3AGBL4INSL3ANKRD30BFADS1PAPLMOGAT1PPP1R1BPRUNE2CIDEAPCYT2SCUBE1
Genes (30): ANKRD30B RUNX3 TERT HOXB1 CPT1B AK8 TAPBP POU3F1 LEP ACADM SLC44A2 CFAP45 ZNF710 EFS PLEC WDR36 AIRE TIMM13 AUTS2 EPS8L1 WDR53 UTP25 IHO1 NDRG2 PECR CRAMP1 SEC31B SCRT1 ZNF300 SLC25A2

Column: 13148_2018_Article_490.nxml--Located_gene
Genes (9): PPHLN1 TAPBP RNF39 ZFP57 MTNAP1 GNAS HOXA4 FOXF1 VCF1

Column: 13148_2018_Article_490.nxml--Gene_symbol
Genes (14): FADS1 CIDEA UCN PPP1R1B PCYT2 ANKRD30B SCUBE1 INSL3 AGBL4 ACP7 PRUNE2 MOGAT1 CRB3 CCHCR1
